Gene lists read by software from the paper's tables and supplementary files (Rummagene). Names were converted to human gene symbols, whatever the organism studied; row order is not kept.

Genes (5): ERMAP, QPCT, BGLAP, YES1, OTC
Column: fendo-10-00655.nxml--Unnamed_1
Caption: FP, Patient Access to Medical Professionals, and Current Status of FP for Adult Patients (**Table 1**)  Organizations to promote FP, patient access to medical professionals, and current status of FP for adult patients in Asian countriesYesFUTuRE FertilityYes (several)ECOCOTCGnRHaSCTTC

Paper: PMC6804405
